Paper: PMC9240481
Source: Rummagene, which extracts columns of genes from supplementary tables. Genes are given as human symbols even where the study used another organism, and not in the table's order.

Column: fphar-13-914518.nxml--Primer_s_name
Caption: target mRNA was quantified by the 2−ΔΔCt method. The primer sequences were shown in **Table 1**  The primer sequence for qRT-PCRANPBNPβ-MHCSTAT3IL-6MAPK1GAPDH
Genes (6): IL6, STAT3, GAPDH, NPPB, MAPK1, NPPA
